Paper: PMC12606132
Gene lists read by software from the paper's tables and supplementary files (Rummagene). Names were converted to human gene symbols, whatever the organism studied; row order is not kept.

Column: 41467_2025_64870_MOESM5_ESM.xlsx-AlphaPeptDeep-Gene; 41467_2025_64870_MOESM5_ESM.xlsx-DIA-NN-Gene
Genes (12): CSN1S1 KRT2 KRT84 CSN2 RPS27A KRT1 KRT9 KRT10 PRDX1 ALB KRT15 ALDOA
